Paper: PMC13518250
Source: Rummagene, which extracts columns of genes from supplementary tables. Genes are given as human symbols even where the study used another organism, and not in the table's order.

Column: v1.xml-Table_2-Gene
Genes (5): CA9, HIF1A, MMP2, PGK1, SLC2A1
